Source: Rummagene, which extracts columns of genes from supplementary tables. Genes are given as human symbols even where the study used another organism, and not in the table's order.

Genes (11): TNC ATP1B1 ALB TNFSF15 FBLN2 VTCN1 RBPMS FN1 SDC4 CFH NOTCH2
Column: v1.xml-TABLE_A2-Fusion_Partner

Paper: PMC13682725
